Gene lists read by software from the paper's tables and supplementary files (Rummagene). Names were converted to human gene symbols, whatever the organism studied; row order is not kept.

Genes (1527): NRXN2, TRMT10C, DUSP10, PTH, CRH, CACNA1F, EBF4, FAM78B, SLC7A8, CXCL10, TRPC4, NDC1, HSPA1L, RNF126, PEX12, COX19, ALAS2, TMEM141, B3GALT2, LIN9, IL18R1, DUSP2, KLHL32, REPIN1, C1QTNF7, ANGEL2, FOXP3, TRAF3, HS2ST1, UGT1A5, KAT6A, DUSP8, CPS1, SHC3, PID1, EPS8L3, RELL1, SEC22B, TMEM131, BTK, F8, SACK1G, EPGN, RPRD1A, CD28, VAPA, VAMP5, GATA3, SS18, TTLL1, S1PR5, SLC13A5, CCDC88C, TMEM165, PHIP, PPP1R1C, GARIN5B, ITPRID2, PPEF1, DENND2A, RFC4, NUDT11, GSX1, PSD4, LIMD1, EBF2, PDE8A, SLC71A2, TMEM230, IL12RB2, COQ3, NKRF, TBX19, ARSG, ATP1B2, MSL3, GDF6, REPS2, ZNRD2, LPAR6, ZBTB5, PLXNA4, PARK7, TRHDE, RNF215, TEDDM1, RTL5, TMCO6, RALBP1, TAGLN2, SLITRK6, TRPC5, CD109, NYAP2, HDHD3, HIPK1, ROS1, SERPINA5, RFX6, COQ2, GJA10, CES4A, SASH1, EBAG9, PLAAT1, CBS, FMN1, CCDC77, NTRK2, LRRC2, CX3CR1, SLC22A23, PAM16, TRPC4AP, PHF7, ADCYAP1R1, SPATS2L, ADAM19, RPS6KA2, PARP14, RAD54L2, LIN7B, SLC24A5, DNAAF19, NIBAN2, STAC2, PYCR1, SH3GL3, LHCGR, PAIP1, TENM4, SDHD, CYP2S1, PPM1H, NONO, SATB1, SUMO3, GPHA2, LTA4H, EHMT1, SPATA18, FBXL8, ATP1B1, LOXL4, IL18BP, SGK2, COPS8, SLIT1, WFDC2, BRMS1, FECH, USP6NL, STAC3, ATXN7, CCDC93, TMEM54, ZFYVE1, MORN5, SLMAP, LPCAT4, LINGO3, RFWD3, AGRN, PIGA, HPS5, CYP24A1, RNF5, SATB2, TYMP, IFT54, HYCC1, TMEM147, KALRN, IL20RA, STAU1, KLHL6, FCGBP, SLC6A2, PEX5L, COL6A1, SFRP2, NIT1, ACHE, SACK1F, FAHD2A, DUSP9, NFASC, LDB3, SLC6A14, MSL1, BGLAP, FHL5, TMCO5A, PRDM14, CD320, LDLRAD3, TSPOAP1, CER1, NGB, MEPCE, CYP1A1, ENAH, ST6GAL1, SPG11, NABP1, PODNL1, TOGARAM2, TLR5, ARL6IP1, ZDHHC17, HPCAL4, ART4, FOXF2, CD300E, ATP1B4, CD33, TLR7, ATXN10, GFRA2, ENTPD7, RGL3, LINGO1, ZFP62, BORCS5, LPAR3, ZBTB7B, FMO4, PLP1, CD207, GOLGA2, CFAP184, TSN, CTLA4, CD200, PFKFB2, CORO7, CENPN, TXLNB, S100A3, S100PBP, SLC24A2, EHF, B3GLCT, FOXO6, BLOC1S2, NEXN, P2RY6, BRD1, FIBCD1, ZMYM1, RNF43, PPP1R3C, ART1, S1PR1, EPN2, TRIM71, HS3ST2, BRWD3, HEXIM1, ELK4, ADRA2C, MESP2, SYT8, RNF213, CSTB, CX3CL1, GEMIN5, ATP2A1, ZDHHC2, PROX2, HPS3, CORO1C, CXADR, AKAP10, MCRIP1, SLC6A15, BMPR1A, PRKAA1, FAM171A2, CABP1, SLC25A11, RECQL, CRIM1, TRIM69, TCAF2, NUDT16, ST6GAL2, CDHR4, ATP6V1A, LOXL1, ZNF750, TRHR, ESS2, WDR35, COMMD6, RNF152, STARD3NL, GXYLT2, RSRC2, PARP3, CYP17A1, LRRC43, SUPT16H, HSD17B12, ZNF260, CERCAM, TUSC1, SLC33A1, FRMPD3, DUS2, SPECC1L, LONRF3, UBASH3B, PEX5, MYO16, TMEM135, HIKESHI, A4GALT, CD274, TMEM236, CHTOP, TRPM5, PHETA2, PCDHB2, SLC16A11, STK32C, ATP6AP1, NUBP2, LRATD2, CD200R1, TMEM130, CACNA2D4, EIF4G1, FMR1, TMEM233, TLCD5, AGT, LAMA2, USP2, PSME3IP1, SERPINA7, EMC3, CLEC9A, NANOG, RPRD2, UGT1A9, IGFBP3, SEZ6L2, TATDN3, LIMCH1, ZFAND2A, CDK16, TSC22D2, FTCD, GRK1, ADARB2, WNT11, GAS7, ADCK2, HMOX1, AOAH, CLEC4F, PROS1, TSC22D4, RAB3IP, TMEM176A, S100B, CRHBP, FANCD2, CRAT, CACNB4, HDGFL1, RAI14, MCOLN3, S1PR2, TSC22D3, LHFPL4, PLAG1, UGT1A1, DVL2, HDGFL3, CAMTA2, SLC22A3, HNF4A, AR, IL10, FKBP15, SLC22A5, ADAMTS17, PPP1R3D, CNGA1, ADAM9, IL10RA, NOP16, GPD1, TYW3, C1QTNF1, STK16, ANXA3, RECQL4, USP26, GNL1, CRABP2, UGGT1, EHBP1, EMP3, BYSL, GJB3, NTSR2, MDH2, APEX2, NXPE2, TSLIG3A, NEU1, ADAR, LRRC20, LHFPL7, SRD5A1, SERPINA6, TRIM7, FANCA, B3GNT8, CD34, PEX1, NEUROD2, GDAP2, UGGT2, SMYD3, AP2A2, SLX1B, FBRSL1, CDK2, TTLL11, PAK2, GJB5, ERBB4, PWWP2A, SSTR4, CILK1, FIZ1, MRPL39, CDAN1, AP2B1, PARVB, VCL, TSFM, ADCK1, CHUK, AMPD2, PLP2, PTK6, AGTR1, STAG1, AHCYL1, WDR17, SRF, GEMIN7, PKN3, ADAMTS15, CD200R1L, ROBO3, WDR33, RIPPLY3, GYG1, TSHZ2, LRBA, ZFP91, PRDM2, SLC16A10, HHLA1, OLIG1, GOLGA1, CCNJL, MYH13, IL36RN, SLC6A9, FAIM2, RNF4, TWSG1, TXLNA, AEN, CNGB1, PREPL, NRROS, TSTD2, GABBR2, MAL2, HR, SLC6A19, RIT2, TM4SF20, PTGR3, HYKK, TMEM132C, WDR25, PI15, FASLG, SIPA1L1, ATP2B4, C1QTNF9, MET, COX5B, PLXNA3, OGFOD1, SLC13A3, PDGFRB, AGMAT, SPG7, MGA, YTHDC2, PLA2R1, ATXN3, SLITRK3, NANOS1, C1D, SCAF8, CSRNP2, IL21, PPT2, PIGP, PCDHB13, TSKS, PCSK6, CYB5R2, INF2, IL36G, BMPR1B, FOXP2, PPIA, PHYHD1, B3GNT2, C2CD3, SRXN1, CASP3, SLC12A4, ZC3H4, CASP6, RNF145, FGR, TMEM151A, PLK5, TMEM145, OGFR, GRINA, GNL3L, PPP2R2B, WFIKKN2, BDH2, SLC22A8, SUV39H1, ERBB3, ZBTB49, LPL, SLC12A8, ENTPD4, HMX1, OGDH, BEND3, TAF7, WFDC13, ZBTB6, S100A4, EIF5B, TMEM132A, VEGFC, HRNR, FGGY, MFSD1, MIER3, KIF16B, ZBTB48, OTOS, TUG1, USP19, CIB2, SLC12A7, SLC1A2, NKAIN1, TSPAN2, SYN3, ROBO2, ACRV1, NUAK1, ERAL1, TGFBI, SZT2, KAT7, GDF9, SCAI, EIF5A2, FAM131B, TMEM150C, ZBTB7C, FUCA1, BMP8B, PTPMT1, ENTPD5, STAR, TMEM127, SERPINB12, ATP6V1C1, LGR6, GRK4, MFGE8, ATOSA, PCED1A, PSD3, NECTIN4, IL25, YIPF3, ARL8B, ENHO, UGT1A10, LPXN, SPATS2, SERPINB2, KLHL31, FLOT2, LIPA, TVP23B, SLC30A3, IL17RD, PRDM16, SLC7A3, VANGL2, S1PR3, PLRG1, STK31, TOMM40L, DLX5, OCIAD2, GRIP1, OAF, PARPBP, FKBP1A, PANK4, NDRG2, PTK7, UBAC2, TLR2, CSN1S1, LRRC45, SLC6A17, ZNF568, KLK9, SACK1H, CSTF1, CSRNP3, TLCD3A, RORB, TMEM132D, DENND6B, SFRP4, IL17D, VEPH1, CHTF8, DGCR8, FOXP1, FRMPD4, VCAM1, IL1R1, AZGP1, TXNDC16, PAQR4, TMEM43, GAP43, SSX2IP, SLC6A1, LTB4R2, FOXN2, GXYLT1, LMCD1, FCMR, COX16, CDK19, NEU4, PATJ, GGCX, TMEM107, SASH3, MINDY1, MYPOP, AGO2, SLC4A4, SLF2, CRCP, AP2M1, PLA2G6, ZBTB8A, RPS3, MAT2B, LGR4, AIP, CACNG1, RFC5, SLC39A12, ROGDI, SRD5A3, SLC18A2, CSPP1, CLK2, C2CD2, FUCA2, PARS2, EXT2, ZBTB8B, CD276, TYW1, TSHZ1, TMEM214, CXCR1, FMO5, PPP1CB, YPEL3, RAD54B, NEUROD6, SHD, SCAMP1, RORA, PSD, SACS, RCOR3, STK32A, SLC16A12, IL18RAP, SRM, ECHDC3, PHGDH, CRISP1, NEU2, MYO18B, LTA, SRL, SPIB, EPS8, FRZB, UBAP2L, KLK10, PPP1CA, LONRF2, FADS3, TSPAN31, FGL2, ESRRG, RPRD1B, IL17F, NYX, CENPQ, MYO18A, TRPC3, UGT1A8, IL12A, RIPK2, HEXA, MTG2, PPM1K, CYP19A1, UFM1, STAG2, KLHL4, GAL3ST4, VEGFB, TMEM117, REC8, TES, COMMD3, MFNG, FAM114A2, SSH1, PIF1, FRG1, EPO, CD36, ADAMTSL3, LDLR, MEP1B, DRC2, TSHB, SMYD5, LRATD1, LRRC39, OCLN, PDGFRA, SLC23A2, SLC17A9, SLC16A14, PGAM5, MYH14, NUP43, STAT1, CXCR5, ARF5, PARVG, TRPM8, A4GNT, HSF1, RWDD3, THOC7, QTGAL, TMEM129, ZBTB46, SPATA2L, TRPM6, DLX4, CRB2, TSEN34, SERPINB11, CRYL1, ZFP69, LPO, COQ4, SULT1A1, ATXN2, TAF8, ACAD10, SLC20A1, FBXL4, TMEM176B, TMEM45A, CDK6, SERPINE2, GRIA4, GLB1L3, DUSP4, ATP6V1F, NRSN2, ACSBG1, GASK1A, CWF19L2, CYTL1, REM1, FAM184B, JPH4, ZBTB9, PAK6, CLEC3B, FLVCR2, IL20RB, FST, KLRK1, TSLIG3B, COX15, SYT3, ELOA, SLC25A25, RP1, SLC12A9, RNF20, NEU3, GPHB5, GPANK1, FBXO47, MYNN, NDRG3, JPT1, FAM110B, MRGPRD, SERPINF2, SLC61A1, FDXR, ADARB1, AADAT, TAB1, MRGPRX1, NWD1, PTK2, CACNB2, MX2, ATXN7L3, RPS6, DAP, TRAF1, NTSR1, DCT, HMX2, CRCT1, KLK11, ACSL6, MAGEE1, SACK1A, PGBD5, KANK1, RPS10, SAA1, SIX2, PIBF1, PDE4B, PPM1L, MAT2A, FIBIN, OLIG2, TTLL10, PTP4A2, CSPG5, TOMM40, HSD17B1, NUDCD3, TAX1BP1, JAKMIP1, RPL9, GDNF, TMEM161B, WARS2, FOXD2, ARL8A, PROX1, EGR4, RPAP2, OAS3, B3GNT3, CWH43, PAK3, USP8, ADIPOR1, CCDC88B, LMBRD2, TSPAN18, HFM1, DEUP1, PIDD1, ELK3, GRIK3, SCAMP2, FOXC2, ODC1, FBLN1, RNF115, CDK15, PHF2, SLC30A5, FOXC1, CAPRIN1, ENDOD1, BMP7, SHQ1, EIF6, F8A1, SLC24A3, DPH2, SHROOM2, COLEC12, LRRC38, SASS6, HNF1B, SYCP3, SMYD4, PPM1D, PPID, WFDC8, LAD1, CLPB, UBE2E2, NEUROG2, H2AC16, PSEN1, NUDT10, DUSP16, RFFL, PHKA2, IL36A, HES7, DUSP14, LHFPL5, HRH3, KLRG2, IL17RB, CD300LF, EIF5A, ALDH16A1, GOLGA3, CD300LB, TRPM7, PCDHB14, PPP1R13B, GNB3, PANX3, LIMA1, COTL1, PTK2B, ATP6V1G2, MYT1, SHC2, ZFP30, WDR26, SLC22A7, PROZ, MEOX1, ENC1, OGFRL1, CORO2A, COG7, ATIC, SAE1, TSEN54, TMEM154, NTS, PCDHB7, HDGFL2, DLX2, TENM2, ZCCHC3, RORC, FBLIM1, OGDHL, TNNI1, CCDC97, STAC, SLC22A6, H1-3, PPM1M, CORO2B, INCA1, CSGALNACT1, SLC20A2, CCSER1, PANK3, TAGAP, CRAMP1, UAP1, S100A1, F9, MYSM1, GCKR, FKBP14, SLITRK5, BTN3A3, RECK, KDSR, IL1A, SLC7A10, YJU2, SLC22A13, CDK5RAP1, TYSND1, SLC1A3, ERC1, ANXA7, TBC1D1, ADAM8, VSX2, OAZ2, GDF2, HSPA9, FGF16, HIF1A, TTLL12, CREB1, ALDOC, POLE3, TOGARAM1, TRAF6, ROBO4, CCNH, PRDM13, FANCC, EYA4, MTMR11, VPS45, PCDHB16, EPX, DCN, PAQR3, FBXL5, SSBP2, ADAM2, RFX7, UFD1, SYN1, HS3ST3B1, TXNRD1, SAA2, CAPZB, SPG21, CYYR1, FAF2, PHETA1, ROR1, EBI3, B3GALT6, POLDIP3, PPARD, HPCAL1, BTN1A1, LPCAT3, SUPT3H, PREP, PHKA1, TULP4, PIGN, NUDT13, OGT, TMEM47, PEX3, DERL2, B3GALT1, CWC27, ECHDC2, MGAT1, DMAC2L, LDLRAD2, THPO, WNT7A, HDX, TMEM119, BTLA, HES1, ERAP1, ST3GAL4, DDX23, TMEM151B, RBP1, GDF10, FMN2, ACTN2, KLHL38, SCAMP5, TSG101, YTHDF3, SLC15A2, RNF6, NTF4, BTN2A2, ALG14, TCAF1, ROR2, SPATA6, FGF18, RERG, CD226, LILRB3, FAM107B, TRAF3IP2, PLK3, HSPB8, ZC3H11A, DPH1, BGN, MFAP4, EBF1, NEK6, GDF11, OLR1, CDK5R1, FBXL6, SUMO2, CEP97, HYDIN, PCDHA3, FCGRT, DUSP7, FAM81A, SPATA19, NKAIN3, CASP9, PPP1R3F, AXIN2, C2CD2L, SDHAF3, RERE, CLEC4D, TSGA10, ADCY1, BIRC3, PIGV, CIITA, ADAM12, DISP3, ANGPTL2, SLC1A5, SAMD5, PTH2R, SF1, ATP2C2, AK7, RNFT2, PPP1R2, HYCC2, PYCR3, GALC, HPRT1, FCF1, OAS2, EIF4G2, CAPZA2, OCRL, GC, EPOR, CANT1, CDH3, USPL1, SLC12A5, HSD17B11, CNKSR3, ICOSLG, SARM1, MSL2, SERTAD3, EN2, EXTL3, CD247, SYN2, CDA, CCDC102A, MEP1A, ABHD5, SSBP3, CD24, FGF7, SDAD1, PCDHB3, SLC15A4, FAM193A, MRGPRF, TMEM121, SLC23A1, MID1IP1, BECN1, PLN, GAS2L3, HDLBP, CPN1, PLXNB1, LRRC36, SYDE1, SLC12A3, MYL6B, YIPF1, PLPP5, USP48, CAPNS1, RMDN2, MCPH1, YEATS4, HES3, SELENOI, HIC2, NUCB2, GUF1, KLHL9, HEATR3, ADAMTS19, TRMT10B, EHD2, PICALM, SSTR5, SSH3, RNF214, RET, HGSNAT, PEX14, SLC24A1, ADGRE1, NXF1, HRK, BLK, BCCIP, ATXN1L, FKBP1B, ADAMTS16, CAPG, IL10RB, S100A16, CYRIA, PCDHB10, ATXN7L1, MVB12A, PLPP6, FMO2, REST, HNRNPA3, ATXN7L2, DENND6A, TRMT10A, NUDT12, SEC14L4, SAMD4B, ABRAXAS2, TM4SF1, SAXO6, PI4K2A, ATP6V0A1, B3GALT5, ENDOU, PPP1R14D, RGL1, TSC22D1, ODF2, EIF4EBP2, HES2, SS18L1, RALB, SPATA7, SDSL, SSB, ATP6V0A4, RAB40C, PANK1, DGCR6, TM2D3, DKK3, CRYBA4, NXF3, CDK18, EPN3, HPS1, TSPAN15, MOK, HESX1, ACOX3, HSD17B13, TMEM44, TFEB, CXCR6, PTMS, EPS15, MOB3B, ADAM7, ABR, KLRG1, NTF3, PCGF3, PPT1, BDNF, FASN, OTOR, TBX20, VBP1, CACNA1I, SDK1, GNPTG, NSMF, ADAMTS18, RING1, SCARF2, NFATC4, NRXN3, FBXL7, SLC7A5, SERPINE1, ALG2, PLXDC1, FOXK2, PRDM4, SGIP1, RPS6KA1, OGG1, LZTS3, SYNPO2L, TMEM217, B4GALNT3, SGCZ, GSTT1, CERK, CD300LD, PARD6A, DENND1C, TRPS1, PAIP2B, PLXNA2, RNF32, NUCKS1, CYP4B1, SLC34A1, NFAT5, CATSPERD, NUP62, GDF5, MYL2, HIVEP1, SIPA1L3, TSPAN17, RNF8, ACAD11, TFEC, SSNA1, PITRM1, DUSP21, B3GNT9, SCYL1, NAGK, RNF7, FASTKD2, PAH, GJB2, PHF23, CD300A, CCT5, SRP72, DUSP23, CACNA1D, CACNA1E, GAPT, RPS4X, MYLK2, TMEM40, SPATA20, DDX24, PRPF19, TBC1D10B, CXCL11, IL17RA, SHROOM1, HPSE2, ZNG1A, PDE4D, SLC24A4, SHROOM3, BBOX1, AHDC1, CINP, SYT9, LINGO2, RNF114, NT5M, HS3ST3A1, PSD2, HSPB1, DERA, DUSP3, NALCN, PLOD3, ST3GAL3, HYLS1, LONRF1, PCDHB5, ZFP82, KLHL30, KYAT3, DHRS7C, SKAP2, GPD2, VCAN, MID2, IL23R, ELAC1, SPATA9, IGLON5, ZCWPW1, FUT7, CARD6, PGLYRP2, AP3B1, PRICKLE2, ZDHHC16, TAOK1, PHYHIP, PKNOX1, GAPDH, CD27, STEAP1, PCDH19, PPARA, CCDC66, PHF3, MSI1, PIGT, TAGLN3, CCDC92, PIGB, NIBAN1, RNF144B, SHBG, TLR3, SCYL3, HRH1, LRRC19, HAGH, USP9X, PARM1, TMEM38B, SLC67A2, PRDM15, COX11, TAF9B, TUFT1, PLK2, SHE, AHI1, FAM174B, ADCYAP1, S100A6, HPSE, FGF23, SUSD4, MFHAS1, NTRK1, PPBP, CRISP3, SUN2, PDCD6, PPP1R14C, SPHKAP, CHAMP1, PCDHB4, KAT6B, MSTN, CCNI, SAA4, CXCL12, GET4, PEX11B, TRPA1, EGR1, YRDC, ADAT3, CAPZA1, MYLK, ABT1, GPR37L1, RNF41, GET1, BEAN1, FMNL2, INA, JAKMIP2, GJA1, TPSB2, MYL11, CRBN, TLX1, NR1I4, TMEM150B, CD300LG, PPP2R5B, CCNK, NUB1, MVB12B
Column: pone.0211739.s010.xlsx-Sheet1-Putative_targets_of_miR-741-3p
Caption: (Fig 4A), and a portion of their target mRNAs actually overlapped (Fig 4B and **S3 Table**)  Lists of predicted target genes of miR-741-3p, miR-871-3p, and miR-880-3p (corresponding to Fig 4B).(XLSX)  Click here for additional data file

Genes (966): RNF19B, APOBEC2, ATF7IP, POGK, PRRC2B, ITGB3, GATA4, SCCPDH, SEC24D, TNFRSF10B, ZNF292, MBD3, NOL3, ZNF106, TMEFF2, ZBTB32, FADS1, DDR1, ESYT3, PNMA3, RNF183, PSAP, CYSLTR1, MYH11, ZFP1, MXD3, NPC2, ALDH8A1, FES, IL2RA, AHRR, KBTBD7, FAM53B, CLSTN3, GON4L, FBXL13, SMIM11, SMG6, SMAP1, TTC21B, MSN, DNMBP, ENTPD1, SCUBE2, NFX1, INTU, SCUBE3, PPP2R5A, ORMDL1, ATP9B, TTC24, RASEF, COPS3, SEMA4B, MATK, ATF6, MAS1, SLC9A1, COG1, PIP4P1, FXYD3, ATP23, ZNF148, GSE1, SSC4D, GIMAP6, TBX22, DGKE, ANGPT1, SYF2, PPIL1, IQSEC3, PLCB1, MOCOS, ZFPL1, TCF4, LAMB2, CKM, TMUB2, HAO2, EMC9, SLC38A12, LARP7, LYPD6B, AP2A1, TTC23L, CCNYL1, KLHDC8B, CCR7, ZNF318, PER2, GALNT15, PLBD2, CLPTM1, GALNT17, CCDC120, PRKRIP1, POLR1C, GIMAP8, RGS12, KIZ, SLC2A10, DAND5, VPS8, GALNT14, CNGA4, TRMT5, MBNL1, PLG, TNP1, DNLZ, FAM13A, MYOM2, XRRA1, TREX2, SOCS1, RFC3, ADA, GTF2H3, NKX2-3, PRUNE2, CBLN3, PCK2, FAM167B, ACOD1, DDX17, HSPB6, TLCD4, VWA2, BICD2, EFNA5, ASAP3, FAM53C, PYGB, RAB9B, PLA2G4E, ACTR2, SMG7, ZBTB24, KCNA2, CDH12, ZBTB40, ASAP2, NRBP2, TMEM51, IQGAP3, MATN1, APOBEC1, DAGLA, CDH13, TVP23A, RGN, ANO1, ATP13A2, BHLHA9, DDIT4, ENPP7, LARP6, SIRT7, USP42, BCAR3, NBEA, COL4A6, TTC22, FCRL1, RARA, DCLRE1A, TUBA4A, GATA2, CCL8, TTC39B, ALDH9A1, CLSTN1, ORAI3, KCNJ9, PPAT, TBPL2, COPS7A, CREM, TCAP, ARHGEF28, LBH, MYB, CDCP2, THRA, FLRT3, CD4, PWWP3B, FADS2, SCD, TM9SF4, CMKLR1, AFAP1, ALKAL2, FAM163B, TPST1, TRMT61A, POMT2, ABCC10, EFHD2, CREB3L2, FUS, GRK6, FUT1, TRIM29, LIN28B, PYGO1, ZBED3, VPS52, TRIP4, SIRT2, EEFSEC, GOSR1, TREM1, DDX10, ITGA5, CCDC110, CLPX, OPRK1, ZNF276, TARDBP, TNK1, GALNT16, CBX3, CCL1, SLC25A29, CES4A, SLC2A5, NBL1, FHIP2A, B4GALT2, FAM13C, ATF6B, ACTR3, SUGP2, SAMM50, LRRC8E, NAT14, SLC25A45, SESN2, POLG, HSD3B1, USP40, MBD4, INHBA, FBLN2, LEPROT, GPATCH8, DPH3, TTC7A, KLHDC7A, ITGA3, RPL32, RIPOR2, BUD23, HPD, IPO4, HECTD3, PCLO, UBXN2A, RNF168, CDKN1A, PPP3R2, RNF19A, NKAPL, LAMP1, COL17A1, ZC2HC1B, CAMTA1, IPPK, GOLT1B, ELOVL5, PPIG, SOCS7, OPN4, IRS4, SLC25A32, CD6, SUSD3, MBD5, LIMK2, MCTP2, CDKL3, TAPT1, LGTN, BCAS3, ATP10D, DRC3, POLI, LRTM2, PPIH, GPR20, PPIE, POMGNT1, NOTCH2, PHYKPL, ATF3, MYOCD, RPS14, MARVELD1, NOP2, CSPG4, PPP3CA, CCR3, ARTN, LIN7A, LARP4, TP53, BASP1, CNKSR2, SIM2, VSIG2, NOS1, DDX41, POP1, GOLGA5, PPCDC, MANEAL, HSPB9, CRYBG2, SRA1, USP3, PON3, CTNS, ADSL, NR1H4, CDC25B, HDC, ITGA2B, HECW2, NFYC, ART5, RUNX2, CTNNAL1, ANGPTL4, FBL, CCNO, TERF2IP, TJP3, TBX21, OSBPL6, SAMD1, CREB3, INTS9, HNRNPLL, SLC25A19, POLM, DOK5, TAS1R3, FAT1, MAP2K5, LGALS12, GRM5, POFUT2, SCAF4, PPIC, FAM149A, AGFG2, CABYR, MYOM3, BCAS1, ZMIZ1, ENTREP1, GOLGA7, ENOPH1, ARHGAP25, NGDN, USP30, ANAPC4, MARK4, TRIB3, TCF7, EIF3J, NUMA1, NBAS, GRM3, WDR91, UBTFL1, COPS4, DDX4, TNFRSF14, MCM7, NAV1, HAP1, SLC2A13, POLR3GL, ORM2, IRGQ, LBP, SLC2A12, ITGB1BP2, FHIP1A, UQCRFS1, NCAM1, NFRKB, KBTBD8, COL18A1, FLT3LG, ACP5, IPO9, RASD1, GTPBP4, CAB39, DDX39A, LRWD1, KLF17, CD3G, LCOR, EIF3F, TMCC1, MAPT, TAF15, UBTD2, TRIT1, CTTNBP2, NBEAL1, KCNH1, GPR180, DPM2, ZBTB44, CD44, ZFP42, PAX8, UBXN4, CLMN, MUTYH, ERBB2, RFXAP, TKFC, DDX19B, IL22RA1, PYGO2, UBXN11, DDR2, CCDC117, TCL1A, PPIL3, PLA1A, GRM6, CD8A, GALNT7, MXD1, TNFSF10, HSPG2, SLC25A46, CREB5, NOTCH3, TRMT6, XKR6, TPM3, TM9SF2, LCORL, DCDC2, CRISPLD1, LARS1, LGALS3BP, ACTR8, GRTP1, SPECC1, PRRC1, NAPSA, KCNC1, LCA5L, KCNG4, SENP7, FBXL18, BHMT, CBLN1, NOP56, FBP2, TAT, ZFPM1, TTC7B, CTTNBP2NL, AIMP2, MRAP, MYOZ1, ASPNAT, CHAT, NANP, CES5A, ALDOA, LAT, SKOR1, MAP1LC3A, CLSPN, LIMS2, SESN1, TM9SF1, PDZK1IP1, TTC28, TJP1, FKBP6, TMED4, PSAT1, TNFRSF19, INO80E, GORASP1, OPN1SW, GOT2, LYN, LBX1, LYPLAL1, GRSF1, DDIT4L, DGKA, PTBP1, PNN, NSUN4, NAT1, UBALD1, CNNM4, ENTPD2, CBLN2, LRRN4CL, RASD2, DPP6, RBM7, DNAJC5, NOL4, GIMAP5, NUFIP2, DGKD, TTYH3, POF1B, ATF7, MCM3, POLR3F, PRDM10, MANBAL, CCNB3, HAPLN1, KLHL40, VPS33B, RSRC1, TTLL9, TCP11, SAMD9L, TMEM175, UBTF, TRMT2A, GAS2L1, GRM2, UAP1L1, LAMC3, TRIM15, INPP5D, POC1A, ITGAX, HSD17B4, ITGB1, CSRP3, NCAPD2, TBR1, PRPF4, DPP10, GOLPH3L, CDH22, NCOR2, PRND, UBL7, MARVELD2, TAF1B, POM121L2, TTN, PHF13, TOB2, DRGX, TUFM, PLBD1, FLYWCH1, ARVCF, CDKN2D, XRN1, PARD6G, LRRN4, NAA60, CABLES1, F7, CD40, GSR, SRBD1, MMP11, PTS, VMA22, MBD3L1, BRINP3, HTATIP2, GMPPB, NKPD1, FAM167A, TIMCC, EFCAB9, BARX1, NSUN5, GOLGA8A, POLQ, MAP6, FBXW11, USP43, TRIM14, CLPP, KCNA6, SMAGP, NOTCH4, GOPC, TCP11L1, SAMD7, GPBP1, PEMT, PLA2G10, PRRC2C, RBM38, COG8, TNKS2, PRR9, NPAT, ELMO3, RFXANK, DOK3, TMCC2, LILRA5, TBX6, LAMB3, GSDMD, MYPN, DNER, CTTN, CCM2, RAC2, TUB, ALOX12B, OBP2A, THRAP3, MYCT1, NRBP1, CPT1B, NSG1, PTTG1, ZBTB26, LMO4, NKX2-1, TREM2, LYPD1, EXO1, IPCEF1, ZBTB34, NAT8, FCHSD2, OPRD1, RUNX1, ADRA1D, CTNND2, XRN2, DTNA, NHERF1, FHIP1B, CD69, SEMA6A, GTF2A1L, NBEAL2, TBC1D2, RFX1, PLCB2, FBXO5, INPP4A, ERCC2, RNF170, TREML2, TCFL5, ASB1, SSTR3, CST7, IFT56, CREB3L1, PER1, ZAR1, CREBL2, NMRK2, BICD1, DOK4, TBC1D19, IQSEC2, POLR3G, DCST1, SEC62, IPO11, CSNK1G1, ARHGAP35, TLE5, CLVS1, SUSD2, PUSL1, POLL, UBTD1, ASB14, RARG, TRMT2B, PITPNB, SIPA1L2, ZNFX1, TRAPPC3, HSD3B2, MARK3, IRX1, KCNK13, RBFOX1, NOP58, ZMYND8, ALLC, ZMIZ2, IQUB, NCALD, POFUT1, TONSL, RNF187, DTWD2, KCMF1, ORMDL2, VWA3A, GPAT2, SEMA5B, E2F4, SIRPA, NPAS4, TAF2, TNIK, KCNA1, ARRDC2, DPP8, RBM6, EPS15L1, CD160, BCAR1, DHDDS, RASGRF1, KLF15, BICC1, RBM4B, TJAP1, CFAP65, GALE, IPMK, RARB, COL15A1, VAMP1, HECA, CBX7, TTLL6, PPIB, HAPLN2, ZC2HC1C, ATP9A, AQP11, KCNK16, DNAJC4, ZMAT5, ITGA4, TUBA8, KCNJ8, SSR4, CMTM1, CCDC116, HACD4, MAN2B1, GLB1, SESTD1, DHCR24, MAEL, ALDOB, MCM5, CCL11, MPP7, SIGMAR1, PNCK, MYO9B, GOSR2, REL, SLC29A4, KCNK2, POLRMT, PRTG, FZD5, VAV1, CD163L1, AICDA, HERPUD2, ATRX, HEG1, NOTUM, TNFRSF1B, ATF5, TTK, ITGB1BP1, CCR5, IRS1, TMEM50A, MCM9, NAT2, NPPB, SEC24B, ATXN1, MXRA7, RAC1, DNM1L, DTL, CTNNA1, TATDN2, LYPD5, SBNO2, ENPP5, NSMCE3, DDX3X, AGBL5, WDR19, CLSTN2, IPO13, SLC25A37, UBALD2, PAX9, DDX3Y, ELOVL6, SLC2A6, CCNA1, LYPD4, DNM3, AGFG1, BID, SIKE1, CBX2, MUS81, VAC14, ZBTB33, DNM1, LAT2, NAV2, SLC25A28, CCAR1, MXI1, AGXT, NPW, NFKBIL1, TRIP13, QDPR, POLR3B, KLHDC8A, LYPLA1, PORCN, SLC14A2, KCNA4, IQSEC1, GCM1, PPP4C, ATG10, NDFIP1, RIOK1, RPS3A, F10, KCNK3, ALDH5A1, KLF3, PYGM, ENO4, FLT3, TMEM201, ALDH3A2, GSTM4, TMEM200A, MTA1, TTL, CYTH3, HYAL3, DHCR7, LRRC49, CBLN4, CAPN9, ENOX1, ASCL1, NOVA1, NPTX2, INHBB, PODXL2, OPLAH, CDKN1B, GPR18, RNF17, CREB3L3, POMP, SHISA4, IGFALS, GPR84, NUDT19, INO80, GPR22, SSTR2, CDH1, LEPROTL1, FAM163A, TNFRSF9, ORAI1, ODAD1, CREBRF, INHA, SHISA6, IP6K1, TAS1R2, LRRFIP2, ERBIN, SMAP2, MAL, NPY, ABCC3, IL27, DTX4, VSIG10L, BIN3, LETM2, ARRDC1, TENM3, TOE1, AIM2, VWA5B1, SLC14A1, MYOC, DTX3L, TNFRSF11A, ANAPC5, POGZ, SLC25A5, CD68, CACNA2D1, BHMT2, CAPN10, CABIN1, KCNK18, GORASP2, ZFP3, POM121, PLA2G4F, NKX3-1, DENND10, JADE2, LIMS1, DGKB, NAV3, NDP, ENPP2, TAF1C, FASTKD4, DGKQ, ZMYND19, CYS1, NGFR, KCNIP2, UBXN2B, TMEM270, TWNK, CD19, INVS, TNFRSF21, POLR1A, CRISPLD2, AHR, SENP5, TRMT11, CCIN
Column: pone.0211739.s010.xlsx-Sheet1-Putative_targets_of_miR-871-3p

Paper: PMC6358104 (part 1 of 2)
